Gene lists read by software from the paper's tables and supplementary files (Rummagene). Names were converted to human gene symbols, whatever the organism studied; row order is not kept.

Genes (11): SUPT20H C12orf57 C2 C3 C5 C9 C4A PLAC8 C6 C7 BBS9
Column: RA-014-D4RA05725B-s001.pdf-6-Product_Code

Paper: PMC11552662
